Gene lists read by software from the paper's tables and supplementary files (Rummagene). Names were converted to human gene symbols, whatever the organism studied; row order is not kept.

Genes (613): CNPY2, RAB37, EPN3, VPS26A, TAPBP, ITGB3, DNAJC1, RPL18, LRMDA, RAP1A, MOGS, ATIC, VANGL1, SNX12, SYPL1, DSC2, PABPC4, CRTAP, ARRB1, GOLGB1, RAB11FIP5, BAIAP2L1, ARHGAP1, PSMC5, PTP4A1, RPL3L, LAMB2, WDR48, BCAP31, OSBPL5, ITGB1BP1, PTPN1, SLC25A4, PFN1, BMPR1A, QSOX2, CDS2, POFUT2, RAB23, PPP1R12A, ERLIN1, FNDC3B, STXBP1, GALNT13, ANXA2, MTMR10, DSTN, TRIM4, SEPTIN10, FUS, PNPLA6, CMTM6, RRBP1, SEL1L, EPB41L4A, BZW1, RPL13, CCT8, IGFBP7, STXBP6, CNDP2, GNB2, EIF2S3B, CBR3, SPPL2A, RNH1, TAP2, DYSF, RRAGD, EXTL2, HM13, WASF2, CISD2, FADS1, TRAPPC1, PANX1, LUZP1, SLC9A7, ADAM17, VPS45, AHNAK2, TOMM22, SYTL5, GUSB, CHMP3, ERBB2, HGS, SEC31A, SBF1, PARVA, PLS1, COMMD9, HMGB2, ATP11C, BRI3, MFGE8, ALDH1L1, DRG1, ODR4, B4GALT1, SLC2A14, AMY1A, LRRC32, TM9SF1, FLNA, YWHAE, RPL31, YIPF3, LAMTOR2, SH3GLB1, CHMP1A, ATP6V1H, SLC6A8, USP46, PGM1, MFSD8, NCOA4, TMEM41B, FARSA, MTDH, DMD, RAN, LEMD2, RPL26, ACTN2, SPCS3, ACADVL, TRAM2, IFT22, C2CD5, HMOX1, SLC41A2, BRD9, TFG, RMC1, FLNB, TMEM63A, CCDC13, QSOX1, JTB, PRDX3, ATP6V1C1, BAG5, HSPA13, NME1-NME2, KRT10, P2RX4, EPHX1, PLD2, RPL28, EHD1, NAPB, LMAN1, GNAT3, RAB6B, PGM5, LBR, SCCPDH, COL8A1, FMNL2, HACL2, TENM3, LRRC57, NFXL1, SLC39A7, B3GAT3, TPM3, CLTCL1, DDRGK1, CHID1, GDI2, PLXNA1, KRT17, LAP3, SACM1L, AMFR, SORL1, ZFPL1, RUVBL1, STAM, ARF5, CNNM3, STK16, TBC1D5, FIS1, MAP4K4, PTTG1IP, CYB5R3, IFT38, RAB39A, MICA, PTPRK, GSTK1, FZD7, SLC39A6, KRIT1, MDH2, PROS1, ST6GAL1, ACTN4, LMF2, PODXL, EPB41L5, STX16, ANXA1, EHD3, RAP1B, SPNS1, RPL8, DIP2C, RAB6A, LIMS1, C1QTNF5, BCAM, RELL1, PIP5K1B, COL11A1, IFT74, SERPINE3, NEXN, CNTN1, IFT57, STS, RAP2B, KDELR2, YWHAZ, PRKCI, RHOF, ITGA11, SLC16A3, RSPRY1, NARS1, ATP6V1A, DNAJA2, LGALS3BP, PGRMC2, YKT6, GRK6, ACO1, PLPP1, RBSN, PSEN2, LUC7L3, HADHA, ORMDL1, RND3, RAB39B, LACTB2, SLC25A31, RPS4X, PGAM4, PAFAH1B1, RPL34, CHMP2B, ABCA2, AP2A2, TJP1, RPLP2, TTC7A, ECE1, SOAT1, MYRF, SRI, EPHB2, ALDH3A2, H1-4, RAP2A, DECR1, MATN2, ITPR3, CYLC1, TPBG, NECTIN3, DHCR7, DKK3, NUMB, CLN3, UBTF, MYO7A, ZC3HAV1, RAB6C, LGMN, RAB18, FKBP8, GSDME, DIP2B, SLC22A3, ADGRG1, GDI1, C1QTNF3, BICD2, REEP5, C2CD2, CDC42EP1, SHOC2, RHBDD3, GALNT12, RPN1, GJC1, RFTN1, TALDO1, LAMTOR4, ACTBL2, TMEM151A, ITGB1, HEXA, GIPC1, FZD1, ORMDL3, MAGT1, RRAGC, MLEC, PTP4A2, COBLL1, MTM1, LUC7L2, STX5, TRIM14, NDFIP2, ACSL4, PSG4, ATP13A1, BET1, POFUT1, RDX, ATP8B2, TRAM1, VPS16, NUMBL, VMP1, GNAO1, PRCP, GNAT2, MAMDC2, JAM3, RAD50, OS9, RAB9A, H1-2, KRT75, VKORC1, UTRN, UBTD2, KPRP, SHCBP1, CFL2, SLC3A2, IGF1R, FUCA2, TAOK1, TMEM50B, B3GALT6, NQO1, COL18A1, RDH11, ACTN3, TAF15, STEAP3, CHD1L, PHB1, KRT78, MPRIP, GNA11, GAS6, SLITRK4, MYO6, CDH2, GRAMD4, ANXA13, ABHD17B, LTBR, RPL7, RPN2, SSR1, CARS1, MPDU1, FPR3, ARPC5L, TPM1, FEN1, IQGAP2, ENO1, SLC12A7, TMEM109, ATP5F1D, IQGAP1, CLPTM1, CSNK1D, DNAJB12, CCT5, NEU1, SLC4A2, DDAH2, FNDC3A, MAPK1, HLA-E, H1-6, H1-1, GNAI3, ADSL, ACOX1, DSG1, LIMS2, ASAH1, CCNYL1, GNS, TECR, SNX17, STX4, RALB, ATP6V1G1, TSPAN14, CAPN1, TM7SF3, ADH5, KRT4, ZDHHC5, HSD17B11, UBIAD1, ITGA2B, B4GAT1, PRKCSH, CNTNAP1, SNAPIN, EBAG9, EFNB1, PDIA4, ATP11B, TMED5, H3-7, EEA1, CNKSR3, RPL7A, CYCS, CBR1, CADM1, SLC20A2, TRIP11, P4HA2, ATP1A3, PRDX1, RPL11, SNTB2, DOCK7, TPD52L1, PHLDA3, SERINC1, JPH1, PSIP1, TMEM214, KIF5C, HNRNPM, PPFIBP1, RETSAT, TBC1D10B, PGAP6, GPR176, BROX, GNPAT, CTSK, IER3IP1, ATP2C1, SLC44A2, H1-3, PIP4P2, GPAA1, EPN1, SSB, LUC7L, GNAT1, MFSD6, LEPROT, MGRN1, DDOST, HACD3, CYB5B, CLIC1, LGALS1, DAAM1, CHMP6, ATP1A1, TOM1L1, NUCLEOLIN, RPS3A, MAPRE2, GNB1, RPL27, TMED9, ARRB2, ANOS1, CALCOCO1, EDIL3, PLEK, DYNLL2, IGFBP3, UBXN4, CD58, HMGCL, CYB561D2, RPL24, KLC1, LMAN2L, GNB3, KIDINS220, LOXL2, IFT140, RPL37A, HNRNPD, P4HB, CYB5A, CCDC22, HARS1, GNB4, NHERF2, IFT52, CCDC191, KIF5B, SERINC3, STK25, IL18, ICAM1, BDH2, PCNX4, TAX1BP1, POGLUT3, CDH11, ORMDL2, TRIOBP, OSBPL1A, KRT14, EXOC2, MESD, HPCAL1, CD9, RARS1, GNAI1, ECH1, PSD3, RPS10-NUDT3, HINT3, SULT1C2, POC1B-GALNT4, KRT13, WLS, LDHA, ECI1, FMNL3, DNASE2, ARPC2, GOSR2, NSF, MITD1, KRT19, EVC, TMEM50A, IFT88, GANAB, KRT82, EIF2S3, SLC38A7, DIPK1A, TMEM230, PPP2R1A, DKK1, VIM, PPP1R16A, USP54, GPR107, EPHA6, PSMC3, ANGPTL2, MYDGF, CD55, C1GALT1C1, NIBAN1, RMDN2, COTL1, ABCE1, CAV3, S100A10, ABI2, FMC1-LUC7L2, HYCC1, EFCAB14, CFL1, KDELR1, SERINC5, GALNT10, DYNLL1, LLGL2, ABCD3, SEPTIN8, ADSS2, RAB14, SLC2A3, CSNK1E, GNG5, PI4KA, TGOLN2, RPL22, RETREG3, ELOVL5, STUB1, PTPRM, CNPY3, ALDOA, KRT36, RER1, UFL1, ANKLE2, SEC13, GALNT4, GRK5
Column: mmc3.xlsx-Exosomes-pro

Genes (384): NUMBL, KRT3, MYO1C, H2AC7, PDCD6, JTB, COMMD4, TOMM40, USE1, GSTK1, BRD3, ZDHHC2, PI4K2B, MANEA, BET1L, TRIM14, ARVCF, ATP2B2, RAB8B, MEAK7, CYB561D2, GALNT4, H2AC14, ANKRD46, IFT80, PPFIA2, CAPN1, RACGAP1, SCP2, KIF3B, KRT33B, TSPAN15, KRT7, CORO1B, ARHGAP1, IGFBP7, XYLT2, CDK5, SLC39A1, UQCRC2, KANK2, TMEM222, UBIAD1, STXBP5, SLC7A8, ATP6V0A1, PIP5K1A, DCD, SDCBP, RPS14, PLEC, AARS1, RPL15, CD9, HACD3, AHCYL1, SRC, RPL6, VPS8, MAN2A2, CD276, MANEAL, CLDND1, RAB3C, NEFM, IDH1, MYLK, PTP4A1, EMC2, ITGA5, IFITM2, TMPO, RPL12, AQP1, B4GAT1, UACA, MAGT1, GPC4, NCR3LG1, CDC42BPB, BCAP29, ARHGEF2, IFT52, MME, LMF2, AIDA, FAT3, STX4, CASK, ACP2, PPFIA1, HSPA5, ADSS2, RPL26, MIA2, FADS2, PRKCA, REEP5, EXOC7, RAB27B, H2AC18, CLCN7, SCAMP4, CCT6A, NPC1, MAP4, FBXL20, SNX2, DDR2, SLC30A6, SRPRB, IFITM3, RAD50, ACLY, STOM, GLT8D1, SET, PSG4, C1S, GRK6, RAB3A, CYRIB, B3GALNT1, RAB8A, FUT8, KRT76, POR, TTC7B, CCZ1B, MON1B, PGRMC2, COL11A1, SURF4, RDH14, P4HA2, UBE2N, MAGI1, ECI2, DSE, CSRP2, G6PD, F5, CCZ1, UBE2NL, SCPEP1, BLOC1S2, LANCL1, MYO1E, PDLIM5, PDGFRB, WDR35, IL6ST, KRT9, HRAS, LIMS1, ZYX, GAPDH, RAB27A, GRK5, FERMT2, PFKM, P4HB, PSME1, NIBAN2, H2AC20, GSTA1, H2AC11, CFL2, GMFB, DAAM1, TXNDC5, CUL1, PLOD3, ZW10, MINK1, APOM, CDK1, NAGPA, SYTL4, PVR, PABPC4, TMEM33, TFRC, DRC11, LIN7A, ATP6AP1, RPL8, POC1B-GALNT4, RAB13, ITGA1, ACTN3, ATP2B4, YIPF3, CHMP6, AP1M2, TMEM205, IGF2R, SLC27A1, RPL22, RPS5, STK24, SLC7A11, TRIM47, RNF121, CD320, PKN2, GPAA1, UNC93B1, GBE1, HACL1, ICAM1, ANXA6, VAMP4, TBL2, DLG2, PSMD3, SERINC3, SLC7A5, SPTBN1, DSTN, CPVL, MYOF, SLC3A2, FRMD6, P2RX4, ITGA11, SSR3, PIP4K2B, BANF1, CD63, SERPINF1, C11orf98, AMY2B, PPT1, TPRN, PRSS23, IFITM1, RAB15, ATIC, HSPA9, ATP6V1H, EPB41L1, LDHC, MYH9, FNDC3A, GLIPR2, LRRC32, B3GALT6, FPR3, DNAJB6, TOR1AIP1, H2AC4, SLC12A2, FAM133A, H2AC12, SCARB2, PRDX2, KIFAP3, ATP1B3, EIF2S3B, SEC62, ITGB5, CCT6B, RPS15A, TM4SF1, ACSL4, TUBB8B, RALA, STK26, AMY2A, MAPRE2, ELL2, ODR4, MSN, TRAPPC1, GLB1L2, RAB3D, EIF4A1, RPN1, H2AC6, NCS1, RPL10L, MDGA1, CAPZA1, H3-7, AMY1B, BCAM, CHID1, FARP2, CUL5, SERPINE3, LACTB2, AIFM2, SIGMAR1, ITGA4, EIF2S3, STT3B, AFDN, TSPAN3, S100A10, CYB5R1, EVC2, SLC7A1, FERMT3, PKP4, PRKCSH, EEF1B2, EEA1, CCDC13, ATP9A, RHOT2, RSU1, H2AC1, VLDLR, CERS2, ITIH2, RPL5, FAR1, H2AC21, EPHA3, CCDC28A, ACADVL, RRBP1, GJC1, GSTA2, UTRN, PGK2, TMEM120A, BAIAP2L1, SLC12A5, PSMA6, SEC23B, MGRN1, TACC1, STARD3NL, BORCS6, LTA4H, AGPS, ORMDL3, ERLIN2, CCM2, CNKSR3, RPL23A, LAMTOR1, COMMD5, RPL26L1, EPB41L5, RPL29, TALDO1, MARCHF5, CFL1, RINT1, KIAA1217, SPCS1, ETF1, LRRC57, IKBIP, TOR1A, RPL32, MGAT4B, CCPG1, NAGA, FRMD4A, CCNY, H2AJ, YWHAB, H2AC25, TPBG, AP2B1, DPM1, F2R, KRT82, CNPY3, ACSL1, PCDH7, ANK3, PPFIBP2, SLC29A1, SETSIP, ATP2B3, EMB, MCAM, MBLAC2, WASF2
Column: mmc3.xlsx-Early_endosomes-pro

Genes (573): NKAP, DLG2, SEC31A, RAB7A, GALNT1, CCDC28A, KRT84, PSMA5, ENDOD1, ICAM1, GIPC1, CAPZA2, MTARC2, ARF4, EPHB2, PTTG1IP, VDAC1, SERINC3, IGSF8, ATP2B4, VANGL1, ALDH3A1, ATP2B3, IK, PPIB, FAT4, GPC1, RAP2A, MAP1B, IFT74, TNIK, SEC22A, VDAC2, DPAGT1, PGAP4, SLC71A2, SNX17, ZCWPW1, SPPL2A, ALDH7A1, TXNIP, ATP2B1, RECK, NME1, ACTA1, ACAT2, SMS, TGFBRAP1, TXNDC5, RTF1, EFNB3, LIN7A, TTN, ARHGDIA, DDX1, SLC7A5, DNAJC7, CORO1C, VPS33B, GNB3, ANKLE2, CPT1A, PSG4, APMAP, CDK18, DNAJC13, RPL9, LNPK, HPCAL1, PSMA6, AMY1A, CHMP3, LAP3, DSG1, PDIA3, C5orf15, CDK17, ELMO2, CHMP1B, CD59, AMY1B, SEC14L2, PIEZO1, ERG28, FAR1, WDR19, CHRDL1, SIGMAR1, CKAP4, IFITM2, DIPK2A, NAGA, TNFRSF10B, PATJ, ANK2, TMEM43, CRYAB, SLC7A11, MINK1, RPS13, GPX8, PIP5K1B, STX11, UGCG, H1-1, SREK1, PRDX5, PACSIN1, CD58, RPL6, SMIM13, CTNND2, PGRMC2, HSP90B1, NECTIN2, CDIP1, KIF3A, LIMS1, PGRMC1, PRKCB, EXOC6, TCOF1, PIP4K2B, RMDN2, ATAD1, ATAD5, PLXNB1, TCIRG1, SLC41A3, ELAPOR2, FSCN1, PTPRT, EHHADH, CCDC186, HADHA, GPD2, MT-CO2, OSBPL1A, ALG9, FAM133B, SLTM, ANXA11, GSTA1, NCLN, LPCAT2, ITGA4, GNPDA1, EPB41L2, CNGA1, CRELD1, CCDC47, EFCAB14, STX4, FARP2, SPNS1, FRMD6, ANXA5, EXT2, ARLN, GLCE, CTSK, LIMCH1, KPNB1, GOSR2, MGST2, LMAN2L, PFKFB2, GPRC5A, RAB6B, DHRSX, PLPP4, PLAUR, AMY2A, RALB, STEAP3, TRIM47, DRC11, GSN, DCBLD2, COMMD8, LAMTOR4, RPL4, EXT1, EVA1B, DNAJC3, NPC1, AEBP1, PTGFRN, VASN, CALR, MSMO1, FGR, CA9, SPTLC2, NOLC1, LIMS2, MNS1, EEIG1, CERS2, TRDN, ARL5A, PGM5, IFITM1, VPS35, CFAP45, LARP7, MPHOSPH8, RCN1, EPHA5, MAP9, SPINT2, ITGA7, DRC11L, MVP, POC1B-GALNT4, LASP1, ACBD5, GALNT12, DDX23, TPBG, ADD3, RNH1, SNX1, FERMT3, SLC16A1, NCSTN, AMY2B, ALDH1B1, RAB3B, COMMD7, TPP1, ENO1, GNA13, C18orf32, SLC49A4, MPHOSPH10, ATP11B, PPP1CB, GRID1, AGPS, GALNT4, KRT20, CAST, GSTA2, ZFP37, CUL1, ACTBL2, STXBP3, MELTF, RPS24, AFP, GNAS, HIP1R, CASK, MTMR1, MLEC, LTA4H, FAM219B, MAGT1, PTK7, ECE1, AP2B1, PSMB5, BDH2, KRT26, GBE1, PCDH7, LAMA5, TSPAN14, CYFIP2, CYSRT1, SNTB1, SLC46A3, EPHA2, ARHGEF7, KRT15, PLCB1, ACTG2, RAB3D, DECR1, LMBRD1, ZDHHC15, GLUD1, SLC25A3, KLC2, RAP2B, H1-5, ALDOA, GRAMD4, C2CD2L, CLDND1, DLG4, CLINT1, ACTG1, FOLR1, CTSL, RAPH1, NCOA4, MLLT1, HS2ST1, ATP2B2, MT1E, ZDHHC5, COL6A1, UPF3B, ARFIP2, SRPRB, ACTC1, HGSNAT, SPTBN2, ACSL4, TSPAN6, P4HB, BACE2, BTK, CAB39, MANSC1, ZDHHC13, ARR3, LAMTOR1, AP1B1, TMX1, KDSR, KRT19, DNAJB12, RPS18, GSTP1, STXBP5, CERS5, SPR, DKK3, GPC4, GBP6, KIRREL1, SRSF11, PXDN, AUP1, RPL13, HCK, AP2S1, AAK1, SYNGR1, IFITM3, SSR1, INSYN2B, GSK3B, RFC1, HSD17B12, LAMTOR3, HEXA, RPL5, NEDD4L, RAB8A, TLN1, ITGA11, FRMD8, CNPY3, BNIP5, SYT11, PSMC2, CYP51A1, VPS29, MYO6, ATRX, DOCK5, ITIH2, TFPI, KRT222, CALU, DDR2, GNAL, SEC23B, TOMM40, PIP4K2A, ATP6AP2, RAB3C, FAM13A, LYN, DDX27, CALML3, ATP4A, TP53BP2, ACTB, ANP32B, TRAPPC5, KRT33A, RPN1, GANAB, RNF20, RDH11, OSBP, POR, EPB41L3, CDC42, ATP6V1E2, AP1G2, PGK2, CSRP2, PAWR, ATP1A4, PTRH2, CPAP, STX6, TMED3, COL18A1, EPHA7, UQCRC2, NEB, CORO1B, LAMTOR5, TMEM106B, AP1M2, ARHGEF12, SLC25A11, EMC8, APOA1, ELOVL7, BBX, ITGA5, EPB41L5, NEXN, GFAP, MAGI1, GNA12, CAVIN1, RPL35, CFAP44, RACK1, SCARB2, KIF3B, RAB39B, SIGLEC9, ZDHHC2, TMEM181, XYLT2, CTNND1, NHERF2, EFEMP1, PKM, SLAMF7, TSPO, DNAJC2, SERPINA7, FHL2, MAP7D2, PDIA4, ERLIN1, PFKFB1, DIABLO, KRT9, CNKSR3, ESF1, MTM1, SFT2D1, CHMP5, HARS1, KRT17, RPL11, CPNE1, ANTXR1, PTPRD, RAB35, GOT1, REPS1, KNOP1, MTMR10, RAB33B, PABPC1L, AP1S2, C11orf98, SRRM1, GABARAPL2, H4C1, RAB3A, RSL1D1, RAB15, DNAJB14, FAF2, SPCS1, TOR1AIP2, ANGPTL2, ATP2A2, DSTN, MT1M, RPL7A, DDX21, FYB1, PSME1, HMGXB4, RAB4B, THBS1, RPL36, TMEM256, SLC39A7, PRKAA1, PSMA1, ITIH1, TLN2, PFKL, RAB29, PHACTR1, LAMTOR2, SIX5, PRKCA, NOMO1, SERINC1, RAB39A, SPRYD7, ARPC1A, SLC9A1, CAVIN2, ABHD17B, RPSA2, NCS1, NBPF14, RAB13, DLD, TM9SF3, NDUFS1, PARVA, PLXND1, KRT78, H1-0, SLMAP, CNKSR2, EEF2, CHRM3, RPLP2, CCNYL1, PLCD3, NARS1, ECI1, MEAK7, SCAMP4, H2AC7, CAPZA1, SLC16A4, SLC35A2, PRDX4, FARP1, UPF2, ABCB6, AGA, MPP2, SLC30A7, C1S, FGB, MESD, MVB12A, LNPEP, SPCS3, TM7SF3, CTSD, CLSTN1, SLC19A2, TMEM179B, TMX4, EXTL2, LANCL2, ATP5MK, RPSA, ACTA2, PDGFRB, ATP12A, PLOD3, CCDC34, ST3GAL4, CBR3, UFSP2, SP100, SEC24B, IL18, CGNL1
Column: mmc3.xlsx-Late_endosomes-pro

Paper: PMC12768870
